Paper: PMC7240821
Gene lists read by software from the paper's tables and supplementary files (Rummagene). Names were converted to human gene symbols, whatever the organism studied; row order is not kept.

Column: ao0c00515_si_002.xlsx-Set1-GENENAME
Caption: ao0c00515_si_002.xlsx
Genes (316): DDI2, SDCCAG8, NPC2, SHPRH, CSNK1D, ATRX, APOB, FGFRL1, CCDC33, SDF4, ATF6, FAM184B, TPM2, MPHOSPH10, KRT5, TEX9, SDE2, CFAP100, EYS, MTREX, TBX4, NIM1K, EFR3A, PHF2, CSF1R, PCMTD1, PLCL1, TIMP1, ZNF317, MMP2, SPP1, CST3, MTUS1, PINLYP, TESK1, COL3A1, PAPOLG, SERPINA1, CENPE, ULBP2, ARMCX4, HRG, PPP1R18, B2M, ST6GAL2, FKTN, NID2, LMO7, IBSP, PRSS1, MAP2K6, RACGAP1, PRM3, SACK1G, USH2A, HSP90AB1, RFWD3, TBC1D31, CCT5, PSAP, NEDD4, MEI1, TGFBI, SRGN, WLS, RB1CC1, LIPA, C4A, POLR2A, BAZ1B, ECM1, ARAP1, DEPDC5, APP, KIF9, CD14, OR6C70, CCL8, AHNAK2, BRCA1, TELO2, RFX3, SLC9A5, CPLANE1, C16orf96, IGFBP2, GPT, VN1R3, STIP1, S100A11, VNN1, MKI67, SUN5, DDO, TCEANC2, ZNF551, CRTC2, NEO1, KRT10, DNAJC5, HMCN1, ACADM, HSPA8, IL1B, AHCY, SERPINI1, PCDH7, TRPA1, CCDC183, EIF2A, FAN1, CEP120, NBAS, PGRMC2, PTPRU, ACTG1, KRT6C, CACNA1E, NUDT1, CEP170B, EIF3H, CARD14, NEXMIF, EIF2AK4, XPO1, PBDC1, BAZ2A, CXCL3, HELLS, DCD, NCKAP1, RTL1, APLP2, ALDH2, TIMP2, APTX, CCL4L1, CLPB, ART4, EFCAB5, KRT82, NUCB1, SLIT3, KRT9, OR4C3, HPGD, GPR63, RPL36, NEB, BPIFC, FN1, BAG5, ANGPT2, RBP4, IMMT, GKAP1, CA4, UPB1, CPE, MST1, OVOL2, MDN1, POLR3B, C4BPA, PIGG, C5, MYO5B, A2M, VCL, KRT14, CLSTN1, FRMD4B, SERPINA11, ADH7, GDF15, CAP1, MYO3A, ANKRD24, ISG15, KRT17, ACTA1, CHIA, ALG13, COPA, CTSL, PTPRD, MROH2B, SPACA5, RCN3, KNL1, ITIH4, HLA-E, CCDC88A, CWF19L2, TAF1C, THEM4, KRT2, KRT16, CAMTA1, AKT1, IL4I1, SEMA7A, DDR2, LTF, SLAIN1, ANO9, AGT, TAF2, IFI30, MYO1A, NRAP, LPL, NETO1, NRG1, DIAPH2, RPS3, ITGA4, CKAP2, ACTG2, ANKRD28, CARS2, PRDX1, DLG1, CTSH, DIP2B, PPT1, MROH5, COPS5, BLM, DRC11L, HEXB, TRIP10, EMILIN2, VNN2, RAI14, DSCAM, MYH9, PRPH, TSHZ3, IL1RN, PFN1, LCP1, IGFBP3, CTSB, ZDBF2, NXPE1, DDT, COQ9, ENO1, ACTN4, NKAPD1, UAP1, CMIP, RASGEF1A, CTSS, ATP7B, PECAM1, PPIA, COL10A1, ATP6V1C2, CTSA, CBFA2T2, TPP1, FAM3C, PALM2AKAP2, TFAP2C, PPEF2, TREM2, MMP9, NEBL, SLC1A6, LRRC75B, TSR2, LAMB1, TRPM2, KRT6B, SENP1, ANKMY1, TIGD1, LRRC23, GRN, SMARCA4, KMT2E, TSNAX, GARRE1, QSOX1, ZFAT, SAP130, FAM47A, TP53I3, C3, CHI3L1, TCEAL4, CCDC146, KRT1, KLHL40, PDHA1, MOK, RERGL, HLA-C, ATPSCKMT, LGALS3, C2orf72, ACTN1, SCPEP1, RUVBL2, SSH1, HFM1, FUCA2, IL6ST, KRT72, IDH3G, CFL1, SRY, DAG1, MSX1

Column: ao0c00515_si_002.xlsx-Set2-GENENAME
Caption: ao0c00515_si_002.xlsx
Genes (200): ACADM, CDC50A, ACTN4, TRIM51, CTSH, CEP131, ADH7, KIF5B, PPIA, SDCCAG8, VILL, TIMP2, NXPE1, KRT17, TOR1AIP1, IGFBP3, NEDD4, CARS2, ARMCX4, CPLANE1, HDAC8, TBC1D16, KRT6A, NEBL, PPT1, RPS3, IMPA2, FRK, AHCY, MAPK11, DGCR6, MYF5, UNC79, MYO1A, RAB3IL1, CTSA, CHIA, TECTA, ALCAM, MIIP, CFAP100, PLCL1, PSAP, GOLGA8O, PTPRU, KRT10, CEP120, HSF5, CYP4V2, GPT, RSF1, GSN, KRT5, ZNF827, TTLL5, LPL, NRAP, TRIM59, QPCT, RBPJ, APP, ITM2B, TREM2, C1QTNF4, PLOD3, NLRC4, RUVBL2, MPP4, ZNF30, OVOL2, IL1RN, KRT2, TRPA1, AUP1, CIBAR1, KRT14, TSHZ3, NUCB1, ARPC2, KRT16, PNRC1, SCML4, SENP1, CHI3L1, RPL36, B2M, ACTN1, SPP1, ZNF277, ACTG1, MRTFB, NT5C3B, GDF15, MMP9, ACAP3, DOCK8, SYNE2, CLSTN1, HSP90AB1, VCL, SRGN, XPO1, CDV3, TELO2, GAPDH, NPC2, CTSS, GRN, ACTA1, B3GNT3, CST3, PLS3, DRC8, ST6GAL2, CC2D1B, HNRNPA2B1, KRT9, METTL14, APTX, ASPM, CA4, HLA-B, TIMP1, TF, NF1, PRSS1, DDX39A, GC, TGFBI, FANCG, COL10A1, DEPDC5, APLP2, FN1, BEX1, GTF2F1, POP7, KRT1, LPA, IFI30, CSTB, CTSL, CC2D2A, CSF1R, CCDC112, ACTG2, ATF6, TOMM20L, DIP2B, COQ9, PLEKHH1, TMEM74, SDF4, SERPINA11, KLKB1, C4orf17, KLHL6, DMD, C2orf78, S100A11, CAP1, HEXB, ZSCAN18, ENO1, EFCAB5, QSOX1, HK3, NLRP5, SERPINI1, CTSB, TPM2, BZW1, SIN3A, ANKRD40, ANGPT2, NSUN3, DIAPH2, MFSD6, SACK1G, ITPR1, KCNK12, ZMYM5, KRT82, CDK5RAP2, SH3GL3, IL4I1, DENND4A, SPART, TRNT1, MCTP1, C14orf93, SCPEP1, LIPJ, THSD7A, GRIPAP1, OR6C70, CFL1, POLR2A, INTS7, DND1
